Paper: PMC6342462
Source: Rummagene, which extracts columns of genes from supplementary tables. Genes are given as human symbols even where the study used another organism, and not in the table's order.

Column: v1.xml-Table_1-Antigen
Genes (6): CD19 CD27 CD28 KIT NCAM1 SDC1
